Paper: PMC6668624
Gene lists read by software from the paper's tables and supplementary files (Rummagene). Names were converted to human gene symbols, whatever the organism studied; row order is not kept.

Column: v1.xml-TABLE_1-Unnamed_0
Genes (8): BDNF, CCL2, CXCL10, EGF, HGF, LIF, TNFRSF11B, VEGFA
